Gene lists read by software from the paper's tables and supplementary files (Rummagene). Names were converted to human gene symbols, whatever the organism studied; row order is not kept.

Genes (477): RSPO2, GCKR, FAP, IPCEF1, HPSE, ANPEP, TFPI, TGFB2, CANT1, CNPY4, PGF, ETFA, TIMP3, CAB39, NIT1, SHBG, IL6ST, ACAT1, GBP4, LMOD1, DCTD, ATXN2L, FGFR4, OAF, MARCO, NAP1L4, G3BP1, CRYGD, CD101, GPR37, TEPSIN, FAM162A, SMOC2, FAH, LAMA4, CRACR2A, TRIM40, UBE2C, FBLN1, GGPS1, MTHFS, IFI16, CD28, FCRL1, FLRT2, NPNT, PAM, APOA1, TGFBR1, TGFB1, CD200R1, TSPAN8, B4GALT1, PLEKHA1, TOP2B, DNAJB4, SUOX, LRP11, CDH6, MAP4K5, TNFRSF11B, NRXN3, CFHR5, CHMP3, DEF6, ESD, SKAP1, F5, RABEPK, SPARC, PIBF1, SPINT3, SAT2, DNAJB11, B3GAT3, ARPC1B, CELA3A, PRDX1, RHOC, ALCAM, CCN4, AMY2A, FXN, DTYMK, STX4, INHBB, MICB, RET, ERBB3, CHL1, MCL1, RMDN1, CHI3L2, CEMIP2, SULT1A1, SERPINA4, FAM20A, LYPLAL1, GSR, CTSZ, ANGPTL1, C2CD2L, TNFRSF11A, PTHLH, SEL1L, MAPK3, CTSS, TWF2, MMP9, ANGPTL7, LY75, KLK3, PPT1, APOA4, IL5RA, EPHX2, AKR1A1, NADK, SMPD1, RNASE4, CD164, FCRL3, CD5L, RELT, LGALS8, LTBP4, CHD1L, BTN2A1, IGSF9, HAGH, SCRG1, UNC5C, IHH, HAPLN4, MSMP, CD38, ARFIP1, NPC2, PLEKHO2, SFRP1, IRAG1, DKKL1, CNTN1, CAMK2D, PCBD1, ASAH1, PRTN3, SERPINB5, EIF4G3, ATOX1, HLA-DQA2, ITGAV, MASP1, ENO3, APRT, RTBDN, PILRA, MANSC4, FRZB, DPEP2, MELTF, ICAM3, PNLIPRP2, GIPC2, IL2RA, DCTPP1, PROS1, ELANE, RPA2, LILRA6, SERPINF2, GFRA2, APOC3, HLA-E, CABLES2, PLTP, VWA2, DECR1, CNTN2, EGFR, SH3BP2, FGFR3, COL6A3, DLL4, SNX15, GASK1A, CXCL11, LILRB2, AP2A2, NTRK2, RAB31, CRABP2, UROD, VASH1, SNAP29, SCARB2, CLEC3B, PRSS2, CDON, CTF1, LSAMP, RBP7, CCL24, GPR158, YWHAE, F2, PCOLCE, GM2A, HAPLN1, QPCTL, ADAM12, STARD10, A4GNT, TNFRSF10B, CTSA, ELN, TAFA5, LTA, ACOT13, ENTPD6, CSRP1, ERAP1, RAB21, MAP1LC3A, SOSTDC1, SEC22A, MFAP2, TIMP2, LILRA3, CLSTN3, CSF1, KIAA0319, BIN1, PRDX2, TFRC, CPA4, TYRO3, LTB, KIRREL2, CNTN4, LTBP3, RALY, ARHGAP25, TSPAN1, RGMB, INPP1, CD276, CTSE, EFEMP1, IMMT, MMP16, HTRA1, LRIG3, TMEM132C, COL6A1, HMCN2, TCN2, SERPINA1, ERBB2, ASPN, CRHBP, VOPP1, FCGR2A, IL9, AGRP, CCN3, IDO1, MRC2, NAGA, PRSS53, ACAN, PRXL2A, F11R, CFHR3, COL28A1, PYY, CTSH, GNGT2, BTN3A2, ITGA2, CDC27, BRD2, LAIR2, PDLIM4, CXCL13, BST1, AGRN, HSP90B1, ASPSCR1, PDHX, H6PD, RRM1, TIMP4, CAMP, CSK, STIM1, ROBO2, FCGR3A, DYNLT1, CPA2, GPR15LG, NBL1, EPO, EHD3, TACC3, AMY2B, LINGO1, HK3, RABGAP1L, ABO, IL12RB1, CCL22, FGFR1, NFU1, ARHGEF5, LGALS3, SERPINC1, UBE2F, CIT, NEXN, THY1, NIT2, CRELD2, ADGRG1, ALOX15B, PCNP, FGL1, FUT5, ITIH5, GRAMD1C, PRSS8, CA12, CALCA, BTN3A1, SPHK1, KLK14, HP, PILRB, SFTPD, CD5, CBR1, ADH4, LRIG1, TEC, HSPA1A, MOCS2, MTRF1L, CPOX, CNN1, PRG3, IL1R2, ITIH3, CTSB, POGLUT3, PDGFRA, CTSF, SEZ6, NHERF1, NMRK1, COQ7, HS1BP3, CACYBP, SEMA6A, GPC5, ANXA2, TLR3, PDLIM7, LMNB1, SIRPG, TLR1, MDK, KLC1, BAG3, ACY1, ERAP2, IMPA1, CYB5A, GSTM4, IRF2, RIPK2, IDUA, GGACT, LILRB5, MOB1A, SNAP25, NCAM1, VSIR, IL7R, B3GNT2, AZGP1, UBE2L6, SUGP1, ITIH1, CLIC1, HSF1, RTP4, TEF, SEMA3C, SEMA3F, LRRN1, CSF3, WWP2, IL17F, PTGR3, SCARF2, TMEM25, IGFBP3, JUND, PACSIN3, MATN2, GIMAP8, CCL5, STX7, DCXR, SFTPA2, LILRB1, GORASP2, FCRL4, SIRPB1, CILP2, PRCP, NUDT2, VEGFC, SVEP1, SHARPIN, COL15A1, LRP4, KL, CES3, MRC1, IGLON5, DCPS, ATRN, DNAJC30, CD109, CALCOCO1, IL27RA, PBRM1, UBE2I, AKT3, CMPK1, TACSTD2, TMEM132A, LILRA4, RSPO3, BTN3A3, PRSS22, SERPING1, CTRL, ISG15, SULT1C2, HHIP, PLG, SELENOM, F2R, PIP4K2A, TTL, GIP, ADM, FSTL4, NID2, DHX58, CDKN1A, CST6, PTS, BOC, SPARCL1, B4GALT7, ACOT8, GUK1, THSD1, CCDC134, OPCML, FCGR3B, IL17RD, PELO, ADH1A
Column: 41392_2025_2547_MOESM3_ESM.xlsx-Supplemental_Data_7-Unnamed_2

Genes (345): CDKN2D, COL11A2, ANTXR1, CD40, FSTL4, UBE2L6, CRELD2, LRIG3, PSG7, CRNN, BPNT1, GALNT10, PLA2G2A, CNTN2, HAPLN4, CFH, ERAP2, CCL2, PFKM, SIGLEC9, KYAT3, ASPSCR1, GOLM1, POR, LRP11, PMM1, RIDA, PEBP1, PSAP, HARS1, TIGIT, KREMEN1, GLRX3, AGRP, PLXNB2, SCUBE3, GCLM, IL12B, WWP2, EDIL3, CXCL14, HHIP, FOLR1, PCNP, MMP12, CDH5, SAR1A, TIMP3, ADAMTS8, GSTM1, TPSD1, GDF15, NTRK3, HEBP1, NT5C2, B3GAT3, MMP9, TNXB, TREML1, KIT, GSTO1, GAS2, FAM20A, APOBR, CCL17, DPEP2, MAN2B2, SUSD2, ARFIP1, CEACAM21, CILP2, SULT1A3, PRSS53, ELOA, BMP1, ADGRD1, METAP1D, SDC1, MRC1, SMPD1, SPINK7, GFRAL, CRAT, HSPA1A, NMT1, CD6, F12, LRRC32, CD207, LRP10, SUMF1, NAGLU, NEO1, FAM151A, CFHR3, CRYBB1, IL33R, LAMP3, RSPO3, C19orf53, SHMT1, CLIC1, GRAMD1C, NECTIN2, DNAJB12, PILRB, NCAM1, CDHR5, TEF, ASAH2, NEK7, MAMDC4, VCAN, CLPS, VAV3, IL36G, GSTP1, ERO1B, LGR5, TCL1A, MSMB, GATD3, LCT, SAT2, APP, THG1L, DNAJB14, FAHD1, UROS, TMPO, HNRNPAB, LPA, SWAP70, IL27RA, LONP1, LMOD1, CDH6, CPQ, SESTD1, CLIC4, APOE, MYOM2, AZGP1, ASGR1, TANK, LY6G6D, MOG, KEL, TPSB2, SEZ6, CLC, CACNB3, ATRAID, KNG1, AAMDC, SERPINA1, IL17RD, PILRA, PRG2, BAMBI, TNFRSF6B, CHRD, PRKCB, TNFSF8, TNFRSF8, CSF3, TIMP4, LILRA6, ITGAL, FCGR2B, IL12RB1, OPLAH, RCN1, BCHE, PCSK9, DCXR, COL24A1, CXCL17, NOS2, PEX14, SETMAR, MGAT2, FCN2, CCL13, TYMP, SERPING1, ADAM12, CSF2, SERPINA11, VARS1, ADAMTSL1, C5, MESD, ADA, OLFM1, SPINT2, PROK2, SERPINB9, FCAR, APLP2, TACSTD2, BCAM, SRA1, HMOX1, TNFRSF10C, MANBA, SMTN, PLCG2, DARS2, SDF2L1, SUGP1, TXNRD1, PPCS, APOA1, TSTD1, CPB1, PPIE, MAPK3, CST3, B4GALT6, TMEM25, PF4, MCCD1, TNN, TIE1, CEACAM6, PARP1, COMMD1, CXCL6, KLK3, NHEJ1, IRAG1, TRAF2, SFTPB, FBLN1, ELN, RARRES1, TOP2B, NCR3LG1, SHH, ADAMTSL2, PLG, SERPINA3, F11R, TRIO, PLXNC1, SOD3, LZIC, ALDH5A1, TPSAB1, ESD, SPINK6, LEAP2, IGFALS, F3, CRISPLD2, FLRT3, SERPINA6, INPP5B, ASGR2, ERI1, APCS, DTD1, CNDP1, DAG1, IFNAR1, FGFR1, MST1, FCGR2A, A1BG, ACHE, LILRA3, PLXDC1, BDH2, PRDX6, DEFB104A, TNFRSF13C, ST13, SSC4D, PRTN3, IL31RA, PSG3, GGACT, ARG1, HP, IL7R, SERPINA9, DBN1, PEAR1, CHAD, DBNL, IGSF9, CEACAM1, NAAA, EPHA10, MTPAP, MAD1L1, PTGR1, FHIT, SMAD1, NOTUM, NOTCH1, NRXN3, SULT1A1, BPIFA2, NEGR1, C1QTNF3, CD302, AKT3, BMP6, TNFAIP8, ERBB2, MMP13, MMP8, EDAR, CNRIP1, CEACAM8, OXT, FAM177A1, TSPAN15, BST2, SNX1, HIP1R, LMAN2, COL10A1, LILRB2, LTB, CHCHD10, LAYN, TRIL, CCL22, MICB, SPARCL1, ENGASE, NPNT, IL1RN, FCER1A, GPC5, SERPINI1, RIGI, LILRB1, CD101, AFP, RPN1, OSMR
Column: 41392_2025_2547_MOESM3_ESM.xlsx-Supplemental_Data_7-Unnamed_12

Genes (581): SORBS1, NISCH, PROS1, ADH1B, TNFRSF17, DECR1, LRRC32, MPPED2, ITGAV, S100A6, TECTB, LRCH4, DARS1, CSGALNACT2, A4GALT, CLINT1, ERAP2, GUK1, CKAP4, CFHR4, CNTN4, CTSA, B3GAT3, MSMB, TXNDC5, IRAK4, PLA2R1, SLITRK3, OPCML, PRDX1, GDNF, ARFIP1, ANGPT1, SERPINA1, AMPD3, BPGM, TNXB, PRRT3, ACP1, ESD, GSTP1, CHLSN, TYRP1, NEK7, OMG, SFRP1, PFKM, DPEP1, MPI, PTPN9, F11R, TMPO, PSAPL1, CNP, SCGB1A1, PARD3, NDST1, ACRBP, FCGR3B, FBP2, MCL1, ERBB3, UST, COMT, PCYOX1, STXBP1, NT5C3B, CR1, CEP112, C11orf68, PRTN3, NFKB1, EPHA1, ANXA1, WARS1, RALY, EIF5A, KLKB1, HSP90B1, CCM2, C19orf12, LIPG, NCR3, SLC16A1, LMAN2, PMS1, TGFBI, CAPG, CD14, CBS, COL6A3, GSN, CALB2, APOF, OLFM3, TNFRSF8, ADH4, GIPC2, IL1RN, ST6GALNAC5, BTN3A2, OPTC, PARK7, CTSB, NECTIN4, WBP2, PRPSAP1, IGF2R, SPON1, QPCT, DAG1, NPY, DUSP29, ERO1B, AGAP2, FRZB, PCDH17, HMOX2, CGREF1, SH3GLB2, CD38, DCPS, THBS4, NADK, COLGALT1, CLN5, PDXK, DNAJB12, CFD, BDNF, KAZALD1, B4GALT2, ACAN, KLB, TAPBP, CPVL, EPPK1, SMPD1, GGPS1, TAC1, MSR1, EBAG9, CCL21, DNAJB4, C1R, FCGR3A, SSC5D, B3GALT6, SCUBE1, SFRP4, NEXN, ASIP, ANXA2, UGT1A1, ACADSB, SH3BP2, PDLIM7, APOB, PPIE, FUCA1, IRF2, CSF3R, CNTN5, CREB3L4, LGALS8, HDGF, APOC1, SCARA5, LTA4H, CTSD, SULT1A1, CRTAC1, GALK1, EFEMP1, TNFSF14, FLT1, PRCP, COL6A1, CAMP, DTX3, CEACAM5, EFNA1, ANTXR2, PBXIP1, KLRD1, TMEM132C, TIMP2, IFI16, COMMD1, MXRA8, LRIG1, PTHLH, CD46, PCDH1, GAS2, CPPED1, MAPK13, FADD, PCSK7, SERPING1, CA11, ULK3, TNR, COL2A1, TRIL, RCN1, NTRK2, MTHFS, MMP8, RAB22A, ICAM3, C2, DNER, MAX, NUDT9, NIF3L1, FETUB, ADH1C, SNUPN, MUC13, B4GAT1, ING1, ENPP5, TMPRSS15, VAMP8, PPIC, NCK2, VTI1A, NHERF2, KPNA2, APOH, PLEKHO2, TEC, CCL11, PDGFC, EFNA3, RANBP1, SMAD1, SEMA6A, KYNU, SNX2, LRRN1, GMPR2, TNFRSF6B, NPW, QSOX1, HMCN2, NCAM1, CGA, LEPR, DNAJC10, GFRA2, IFNGR2, PIGR, REG1B, TFRC, ZYX, TYMP, TNFRSF11A, SERPIND1, EPHB1, PRDX6, BCL2L15, TTPAL, GALNT5, LY75, PLXNB2, SOD2, UBASH3B, CST6, IDI1, MXRA7, DARS2, TWF2, GZMA, ALDH1A1, SNX15, PSAT1, QPCTL, WFDC1, CREG1, MTRF1L, SLMAP, SDCBP2, MICALL2, CPOX, BCL2, CXCL12, TSPAN15, SERPINA10, TREML2, HHIP, ADAM15, PSG9, ALDH3A1, SAMD9L, PKD2, MDH1, CCL28, FER, LAP3, NAPRT, CCL19, IL1R1, ANXA5, CACYBP, HIBCH, THBS3, B3GNT7, LAG3, ERN1, SMTN, CHMP3, PTGDS, NOG, SEMA7A, GAPDH, CRYZL1, PDE4A, ECI2, SAR1A, ELANE, RSPO3, MFNG, LTA, RNASE10, SIGLEC6, PAM, CD109, AGFG1, CSF1R, TIPE2, MFAP2, PER3, B4GALT1, GPT, VAMP5, FYN, UBE2F, EVI5, SULT2A1, MMP7, UBE2N, TESC, MCEMP1, TIMP4, TLE5, PCBP2, CDNF, SDC4, RGS18, SLITRK6, SNAP29, SERPINB9, CPA4, RELT, LYN, LRP10, MAPK3, UGT1A6, PLG, ASF1A, C1RL, GRAP, PARP1, LILRB2, CYB5A, GIMAP8, KIAA0319, CFH, BOLA1, GPNMB, DNAJC27, SVEP1, ACOX1, ENTPD1, FBN2, SELENOM, CBLN1, SPHK2, CLEC4M, UBE2L6, ATIC, SERPINB5, ERAP1, PIP4K2A, APOM, SH3PXD2B, ENGASE, JAG1, GPR158, DPP10, UBLCP1, TSPAN8, PAG1, INSL5, CFL2, ADAMTS15, PPP1R14D, CFHR2, TXNDC9, WFIKKN1, APOE, AHNAK, LTBP4, CRELD1, PYDC1, KREMEN1, DSG2, IGFBP7, APOA4, CHAD, GMDS, ACADVL, MMP9, CRELD2, FGFBP1, SF3B4, INPP5B, PRRX1, POSTN, ITGAL, PREP, ADGRB3, HAVCR2, LECT2, AKR7A3, GLT8D2, C6orf58, KYAT1, SMPD3, CPTP, RHOC, PDIA6, ADGRE2, GAS1, CAB39, DNAJC17, ASPSCR1, PUS1, APRT, MYBPC1, ITGB5, YWHAB, ANXA7, COL15A1, FCGR2B, LEAP2, DOK2, CAMKK1, TNC, HPSE, PRKCA, FOLR3, IL1RAP, LILRB5, CLEC4G, H1-10, GNAS, GCKR, SERPINF1, CTSS, MET, SCARF2, EREG, COL3A1, SLPI, CEMIP2, MANEA, SDCCAG8, CD160, CCDC126, CRACR2A, SUSD2, PXDN, FBLN1, CTF1, DBN1, SRP14, CBLN4, FKBP4, DUT, CDHR2, PTGR3, RSPO2, GSTO1, NQO1, GLIPR1, IL6ST, ENTPD6, OGN, RBP7, SMAD3, PCDH12, EZR, ENO3, CFB, PTK7, HBZ, EPB41, ENTPD2, FAHD1, SLIT2, NBL1, AK1, CNDP1, CAB39L, FN1, STX4, CARD9, LCT, MAMDC4, NRTN, STX16, KRT5, PIANP, PDCD1LG2, CASP8, ANTXR1, TANK, CHRDL2, SHANK3, S100A2, CHMP1A, SIRPA, NAGK, TNFRSF9, NPTX1, CNN1, LAMC2, LINGO1, APOA1, RGMB, FCER2, IDUA, PCSK1, ASPN, REG3G, TRABD2A, CTSF, CYTL1, CROT, CCL17, ERLEC1, ALOX15B, CLEC12A, CHN1, EPHB2, CCL25, IFI30, AREG, ATXN3, TFPI2, CEP170, GGA1, CD209, ADAM9, PF4, TREM1, S100A4, TLR1, PSMB4, TGFB2, ELN, TNFRSF10B, TACSTD2, ANGPTL1, EIF4G3, TPPP3, ARF4, PGLYRP2, CA3, DCLK1, C3, APMAP, SEMA4D, PTS, TCTN3, HCLS1, SARS2, GIT1
Column: 41392_2025_2547_MOESM3_ESM.xlsx-Supplemental_Data_8-Unnamed_2

Genes (605): MMP8, CPNE1, SNX2, NAP1L4, INHBB, NOG, CAMKK1, CD1C, EPO, NOTCH3, ACY1, NEO1, CHIT1, BPIFB2, SELENOF, GOT1, COL6A3, CYB5A, SCG3, ARG2, FUCA1, TEC, TMEM132C, NQO1, LINGO1, UBE2C, POMGNT2, ING1, DOK2, CXCL1, TBCE, ERI1, SPON2, FADD, CASP8, TCTN3, PCDH1, DECR2, IL11RA, SFTPA1, MAPKAPK2, LRP10, ANXA2, LRP12, SHPK, SERPINF1, PLXNA1, NIT2, MAP2K1, SVEP1, CSRP1, ELANE, RNASET2, RELT, EVA1C, PXDN, FBN2, GLRX, TNFRSF11A, SAR1A, NEXN, DTX3, ACADVL, AHNAK, EPHA1, SPINT1, SLC39A5, CCNH, NETO1, CD300LF, GRAMD1C, PIANP, SV2A, TANK, DKK3, EZR, SERPINA1, MAPRE2, IVD, PEX14, PRDX1, SPON1, EPHB4, FAM20C, NT5C3B, DLL1, PRKAR2A, OLFM1, CA4, ESM1, CPXM1, CA1, SERPINE1, PTPRZ1, SFRP4, CCL27, IL5RA, METAP1, CD276, MEGF9, DNER, SCP2, OGN, ADH5, GPT, FCGR3A, TPSD1, FBP2, TMED8, SERPINB5, GMPR2, MATN2, PPP1R14D, GCA, TXNDC15, COL2A1, IRF3, CD101, MSMB, CEACAM8, TPST2, ALPG, PDLIM7, ADH1C, MEP1B, LRRC25, ANXA7, FLII, ORM1, TXNL4B, NMB, SULT1A3, PENK, VAMP8, PCBP2, LATS1, AK1, FCN2, SLIT2, ANXA4, CGA, IL1RN, TF, CHST1, APOM, ATXN10, METAP2, PDGFA, RETN, SDCBP2, ARFIP1, CBLN2, TYMP, GSN, ARL3, BCAM, FBP1, DCTD, TRIM40, ERN1, WWP2, APOBR, IGF1, DTNB, ADAMTS5, H6PD, BTN2A1, SNAP25, ARSB, SSC5D, ITGAL, SH3BGRL2, C3, FETUB, ATXN2L, KRT5, UBASH3B, PARP1, GHR, CFD, SPHK2, PPID, SPINT3, CTBS, NMNAT1, LIFR, AHNAK2, DNAJC27, PRDX6, NHERF2, CPA4, CTSE, NPY, CSK, NADK, FCER2, LEPR, SEMA7A, CTSS, BTD, SMPD3, GFRAL, GPX7, LGALS8, CD109, FBLN5, OPTC, PLXNB2, CTRB1, ADM2, B3GAT3, AKR1D1, PDGFRA, MXRA8, ACVRL1, PDE3A, GNGT2, MTRF1L, SLITRK6, LEAP2, EFNA3, IL1R1, PSG5, MDH1, PSG7, CFH, CXCL17, MAP1LC3A, C5, SEMA6A, GM2A, PARD3, FKBP4, ENTPD1, MATN3, BTN3A2, NBL1, PTPRC, DNAJB12, LCT, KIAA0319, NCAN, NCR3LG1, NUCB2, TAPBPL, F11R, EGF, GRP, UGT1A6, WBP2, FSHB, WWOX, PKDCC, CAB39L, BCAT2, RSPO2, VWF, IGFBP7, CSF1, C1orf56, CDON, CD80, ITIH5, RPE, UBE2F, ACRBP, REG4, PLEKHO1, MAPK13, RSPO3, CHKB, SPP1, AGFG1, COLGALT1, PMS1, PTK7, EFEMP1, ERLEC1, ERAP1, NPC2, PDCD6, F13B, ASRGL1, PNLIPRP1, GAS6, HRC, AFP, MGAT4C, SERPINB13, GSTO1, RBP7, TESC, OLR1, TOP2B, EPHB2, MTUS1, CLGN, KREMEN1, ALOX15B, PNKP, LILRA4, GDF15, UBE2L6, LRP11, GRPEL1, S100A14, UNC5C, PLXND1, GPC5, HPCAL1, APOA4, STAB2, SLITRK3, LILRB1, GCDH, CA11, TYRP1, ADGRE5, PNLIPRP2, TIPE2, NPPC, GNS, RNASEH2A, ARSK, CASP3, GGACT, GNPTG, STIM1, STX4, ASPSCR1, MGAT2, GSTA3, SHMT1, INPP5B, ISLR2, ACAN, IL10RB, PCSK7, FREM1, LGALS9, EPS8L3, IL31RA, STAT6, GGT1, TLL1, PTS, SEMA4D, HS6ST3, TFPI, PDXK, ADH1A, SEZ6L2, CEMIP2, SCARF2, CALCB, LAG3, ACOX1, CLSTN2, SPARC, MAX, ALPP, AMIGO2, PRCP, ST6GALNAC5, ASPH, CHST12, SEMA3F, SOST, ENO2, BDH2, CNP, CHMP3, PPIC, LY6D, COL6A2, RAD23B, TYRO3, STAT2, CFHR4, GRHPR, CCN4, KLC1, AAMDC, MANBA, LGMN, ITGA2, NDST1, MFAP2, CDH6, FRZB, TCN2, FOXO3, IGHMBP2, JAG1, PKD2, GIMAP7, FCGR3B, HLA-A, APOB, KLK8, MCL1, TXN, MGMT, HLA-DQA2, C6orf58, MPI, RABGAP1L, PLA2G15, HMBS, CLEC12A, ATOX1, MMUT, TPSAB1, IGFBP3, TMEM106B, DARS2, HSPA1A, SERPING1, PLXNC1, GPC1, FASN, ANGPTL1, TIRAP, AGER, ALAD, MAD1L1, LTF, CRYBB1, PGM2, FAM20B, ENO3, LAYN, IGFBPL1, GRAP, SULT1A1, SF3B4, HDGF, POMC, PROCR, RGMB, B4GALT1, HMOX1, TBC1D17, CEACAM1, PLXDC2, MFNG, CRAT, CRTAC1, HGF, CRELD1, LAP3, CHI3L1, KYNU, DNAJC17, BAG3, LGALS4, DARS1, PGLYRP1, ATF6B, APOF, PALM, CCN1, DUSP29, GLB1, DPEP1, CRTAM, CA12, PROK1, ACHE, MDK, BTN3A3, TGFB2, FAHD1, CAPG, CCN2, PGF, MSR1, ECI1, BOLA1, STXBP1, FAM20A, FGA, SERPINA5, CTRB2, C1QTNF4, FOLR2, LILRA3, DCXR, WFIKKN1, COMMD1, TPI1, CCL15, ASF1A, C1QTNF5, APRT, CBLN1, TNFRSF6B, CFHR2, PRSS27, TPST1, NISCH, GIPC2, IL6ST, CXCL16, SERPINA3, GIMAP4, B3GNT8, APOC1, POSTN, ANXA5, SIRPA, S100A16, CD226, CD83, FGG, SLAMF1, EFNA1, PCSK1, GSTA1, ICAM2, IL36R, ADAM9, MAP2K3, CD55, HNRNPAB, STC2, B3GALT6, CHLSN, GBP4, ERC2, CALB2, TGFBI, LRIG1, PCDH12, JUND, GAPDH, HIBCH, NUDT5, NEGR1, ERAP2, SNX15, LPCAT2, CCL19, SHANK3, OBP2B, DAG1, RTN4IP1, CFHR3, LMAN2, PRKCA, WFDC1, UGT1A1, HCLS1, CCM2, EDIL3, PDGFD, LRRN1, ANXA1, CDSN, RNF149, MET, IL7R, LARGE1, ITGB5, LILRB2, TGFBR1, PTHLH, ADGRB3, PCSK9, ENPP6, B4GAT1, NPL, TIMM10, TNFRSF10A, GZMA, IL12B, PYDC1, HAGH, CR1, HYAL1, APOBEC3G, TEK, ADAM15, TMPO, TSPAN8, IGFBP6, FH, GSTA2, CA3, ADH1B, GOLM1, PPP2R5A, COL15A1, HAVCR1, ICAM4, CCL25, PTH1R, LY86, LMAN2L, CRH, GLDN, CPVL, GALNT5, APOA1, SMPD1
Column: 41392_2025_2547_MOESM3_ESM.xlsx-Supplemental_Data_8-Unnamed_12

Genes (331): CHST4, MICALL2, PKD2, POLM, TIMP4, HRG, ADAMTS5, SULT1A1, COL6A2, AAMDC, RHOC, HIP1R, PRDX1, CD46, FKBP5, ULBP2, COL6A3, MZB1, DOK2, IL1RN, GFRA1, TXNDC9, NFKBIE, SCIN, MTHFS, VSTM2L, CNPY4, LBP, GFRAL, OLA1, TXNDC5, SUMO3, WFIKKN2, CCL3L1, PRCP, C6orf58, DNER, C3, ACRBP, TFF3, TIMM10, SSC5D, MICB, KDR, MAP2, MSRA, FKBPL, GGCT, PDHX, BCAM, UBE2F, CAPZA1, LRFN4, CD248, APPL2, LYVE1, TNFRSF6B, ATXN10, CXCL11, UGT1A6, SIGLEC14, ADGRB3, MTHFSD, LAMC2, TNFRSF19, TBCA, CPNE1, CD80, CDHR5, CCL28, LIN7B, SLAMF8, MLN, NEGR1, PMEL, HSF1, CYB5D2, ACP1, ACOX1, PCK1, VEGFA, BMP6, GFAP, SERPINF1, HLA-C, CXCL10, PLG, KRT19, PTGR3, LRP11, SPON1, STX16, TYRO3, CD276, ROR1, EFHD1, WWOX, ASPN, QSOX2, SERPINA3, MCF2L, OPLAH, RELT, CD14, BOC, PLOD2, ERBB2, MDH1, SUOX, CHKB, MFAP2, APOA4, VCAN, SKAP1, WARS1, ADGRE1, GFRA3, ENPP5, PALM, ARHGEF25, CAPG, ASPSCR1, GBP4, GLIPR1, QPCT, PARD3, FCGR3B, RAD23B, CSRP1, ATP1B2, ERBB3, CD68, PCSK7, SIGLEC7, LGALS8, ADAMTSL5, XPNPEP1, CMPK1, NQO1, ENDOU, B4GAT1, EFEMP1, HDDC2, PCOLCE, HGFAC, TAX1BP3, PDXK, ERAP2, TMEM132B, LYPD3, BTN2A2, KRT1, B3GAT3, HLA-A, EIF2AK3, ECM1, RABGAP1L, NAAA, PGD, LRRN1, PLXND1, THBS2, FCGR3A, PDLIM7, TPSD1, SDHB, BST1, LPL, COL15A1, APOF, ANXA3, IL17F, ATXN2L, TNN, PRSS53, CASP7, HSP90B1, IL18R1, HBEGF, CD55, HCLS1, GPR158, KNG1, CFHR4, CCDC126, NT5M, LGALS4, IL34, PDCD6, PAPPA, GRN, CTSH, LTB, APOBR, PHACTR2, BTN3A3, TSTD1, LANCL1, GPC6, CHST12, RSPO2, SLPI, IL7R, EPHB6, GLDN, CCM2, POGLUT1, EVI5, CTSF, FHIT, APOE, EPHA2, DCTPP1, SH3BP2, AGXT, DPP4, RPIA, KRT5, MMP7, OMD, TPST2, IVD, LIMA1, CCDC50, CYB5A, FBP1, CCL3, PKLR, CCL18, MAPK3, ANPEP, SNAP25, POFUT1, TSPYL1, VAMP8, CTSS, OGN, LTF, EXTL1, GPT, MMP9, TPSAB1, ENTPD1, PRSS57, GNS, GNPTG, TNFSF12, PPIC, TACC3, LCT, CDON, TSPAN8, GBP2, LATS1, CD164, C2, RSPO3, LRRC37A2, CELSR2, CDSN, ATIC, PIANP, PENK, THOP1, CHIT1, CFHR1, F13B, PI3, DDHD2, C5, SNX2, PLAU, TCEA2, SMPD3, TCTN3, IL17RD, BTN3A2, CFHR2, FBLN7, NRP1, SCAMP3, FOXJ3, SFTPD, SEPTIN9, CRTAC1, PLTP, HEBP1, ALDH3A1, ERI1, SH3GLB2, LACTB2, OGA, SFRP1, SHBG, ITGAL, NDST1, DPY30, UGT1A1, FETUB, TMED8, MGAT4B, FTCD, TPSB2, TP53I3, ANXA5, ANXA4, SDC4, CPPED1, PCBD2, ELMO1, IL1R2, PLXNB2, LY6D, TFRC, FKBP1B, DPP10, TYMP, TNFRSF12A, TWSG1, APOL1, ABLIM3, CLIC5, RSPO4, ST8SIA6, FCGR2A, CSF1, CTRB1, AKR1B1, ADH1B, ABO, IL6R
Column: 41392_2025_2547_MOESM3_ESM.xlsx-Supplemental_Data_9-Unnamed_2

Genes (442): SFTPA2, PLXNA1, TRIL, HCLS1, CD160, TPK1, NFKB1, COLEC11, ADH1B, GNAS, CPVL, MCFD2, SERPINC1, MAMDC2, GLDN, IQGAP2, EVI5, OGN, FUCA1, CACYBP, ABO, RAB22A, SMAD3, HGFAC, SSC5D, KHK, CMBL, SUSD5, TNFRSF6B, EFHD1, PRSS8, NEXN, NEGR1, SMPD3, TAX1BP3, NECTIN4, MST1, CAB39L, PRKAR2A, PDK2, CLIC1, ROR1, WBP2, CHKB, ANKMY2, KLKB1, XXYLT1, TFRC, NID2, FER, LGALS4, SULT1A1, CFHR2, CHST12, PRSS53, GDI2, LCT, ACAA1, ITGAL, TLE5, GZMA, UBE2L6, RELT, TACC3, LY6D, GALK1, CCL5, CD14, ASPSCR1, EBAG9, APOB, PRG3, MAPKAPK2, CNTN1, NQO1, CD72, MTHFS, TTC9, HAVCR1, RRAS2, OPTC, COL6A1, MAPK3, RAD23B, EDIL3, PARD3, SPINT1, CXCL1, ALOX15B, KLRD1, TNFRSF10A, CRAT, SEMA6A, SELENOM, GRAP, DPEP2, ITGB5, THG1L, PDLIM4, PPIC, CBL, PTPN9, B4GAT1, REG4, ANXA2, ACP3, ANXA4, CNTN4, GDF15, LILRB2, CDSN, ELANE, MMP19, ENTPD1, CALB2, KLK3, ADH4, AGRP, FKBP4, RSPO3, ANGPTL1, IL33R, CNRIP1, MSLN, IL17D, TDRKH, LANCL1, SVEP1, PC, AKR1B1, CARD9, SERPING1, CD164L2, SNX18, ARHGAP1, HMOX2, OMD, FBN2, AAMDC, ST6GALNAC6, MDH1, OBP2B, AREG, RABGAP1L, SLITRK6, PF4, SIGLEC11, SDSL, GCA, DNAJB12, HRC, GIPC2, GAS1, BMP6, ANXA5, ADH5, FN1, GPR158, GPCPD1, THOP1, ENDOU, FKBP5, ACHE, GPX1, PLXNC1, CXCL12, LRFN4, TRDMT1, IGFBP7, HMBS, APMAP, CDH5, CCL19, FAHD1, GZMM, HGF, COL6A3, SNUPN, DNM1, SPOCK3, RBP7, C3, CD46, CD164, DPY30, LGALS8, ACY1, DCPS, LEAP2, MERTK, AOC1, PDLIM7, EIF4E2, APOA1, SOSTDC1, EPHB4, OLFM4, CFHR4, SCARF2, PRTG, GLIPR1, CYTL1, FKBPL, CCM2, FCN3, KAZALD1, VTN, TMEFF1, PLEKHO1, CAMKK1, NRP1, H1-10, GDNF, DNER, SLITRK3, SH3GLB2, CEP20, IL1RN, RGS18, CREG1, EIF2AK3, PPP1R14D, SMPD1, FABP4, AHSP, ZYX, TREML1, F13B, TOP2B, PLXNB2, GPT, ERI1, HLA-DQA2, GRN, LYPD3, TNFRSF12A, MEP1B, QDPR, GSTO1, KYNU, CA3, F12, MXRA8, COL28A1, SNAP25, PRG2, UGT1A1, APOL3, CPN2, HPCAL1, PRKG1, SORT1, ACRBP, NAGK, GGT1, MTRF1L, CD80, TFPI, SUMO3, GAS2, B3GAT3, SFRP1, NPY, TXNL4B, STX4, LRIG1, ADH1A, IL6ST, HP, TSPYL1, HS3ST3B1, WWOX, C2, DARS1, TAPBP, MSMB, APLP2, MSR1, SNPH, DAG1, ASPN, ELN, CILP, GPC5, CRTAC1, CD38, GUCA2A, LILRB1, TPSAB1, BTN3A2, UGT1A6, PDCD6, ANGPT1, NCR3, CHRD, RTN4IP1, ITGA5, PPID, GPNMB, TACSTD2, EPB41, RPIA, COLGALT1, EFEMP1, ATXN3, CCDC80, DPP10, PLG, ATXN2L, APOBR, HHIP, ATP1B2, HLA-A, MATN2, MMP8, ASIP, LRRN1, GLB1, APOM, SNX2, SLAMF7, SCARA5, MUC13, CCL28, CBLN4, ERAP1, TXNDC9, RARRES1, SKAP1, SDF2, TXNDC5, NT5C3B, IL17RA, PRCP, DSCAM, AHNAK, ECE1, AK1, ADH1C, LIMA1, ISM1, LMAN2, PGF, WFDC2, MAP3K3, HDAC2, SERPINF1, NCAM1, F11R, VEGFA, SERPINA1, CX3CL1, EFCAB14, MCL1, TNFRSF9, TAGLN, PARK7, TNFRSF10B, PYY, EPHB2, AFP, ARG2, SNX8, PIP, CEMIP2, EDN1, PTS, ADGRE2, VTI1A, MLN, IGHMBP2, CCL21, HLA-C, CDH17, DTX3, INHBA, PDXK, SPON1, CDON, CTRC, ACVRL1, LILRA3, ADAMTS15, ADI1, DUSP29, MMP16, CHST11, CA12, GZMB, MSRA, MAPK13, PRAP1, PBXIP1, CD248, GFRAL, IGF1, IGFBP5, TPSB2, OPCML, FURIN, SCUBE3, SCIN, RSPO2, ITGBL1, ERAP2, ST6GALNAC5, ERO1A, THBS4, CCDC126, OLFM1, MICB, NDST1, ERBB3, MUSK, CDHR2, CD83, PTGR1, ERO1B, MPI, MAX, MMP9, RNF43, MFAP2, EPHX2, CTSS, CGREF1, ACOX1, QPCT, HNRNPAB, MAP2K1, FDX1, DNAJB4, GALNT3, TCN2, COL1A1, STX16, GM2A, SEMA3F, GRP, SH3BP2, AZGP1, CD109
Column: 41392_2025_2547_MOESM3_ESM.xlsx-Supplemental_Data_9-Unnamed_12

Genes (601): LRRN1, HGF, RAB1A, F10, FAP, LGALS4, SPARC, IL10RB, GDF10, HRG, LMNB1, ITIH3, CBL, PIBF1, BPNT1, WWP2, MATN2, PRKAR2A, CDHR1, DAG1, NUDCD3, TGFBR1, CNDP1, SAR1A, CCNH, SEMA6A, HDGFL2, COL10A1, TACSTD2, UMOD, SAMD9L, FAM162A, QSOX1, ERAP1, KAZALD1, CLSTN1, LGR5, MANF, RSPO2, ANGPTL1, CPA2, LTBP3, CHST1, GSTO1, KYNU, C1QTNF3, CERT1, CCDC80, ZYX, NECTIN4, LYPD3, NAP1L4, MAP3K3, IBSP, OXT, MRC1, SPINK9, GAA, THSD1, HS6ST1, DCN, MFGE8, SLITRK3, GDF15, SELL, ENGASE, ENTPD6, SLITRK6, PC, AMIGO2, PCOLCE, GRP, QPCT, ST6GAL2, SFRP1, TXNDC5, CCL5, GIMAP7, B3GNT7, IL4R, TXN, FCRL1, LY75, SHISA5, PRTN3, HDGF, EIF4E2, LILRA5, PCSK7, POLI, MPI, CST3, ING1, CTSV, SWAP70, CCS, SFRP5, CCL27, NPDC1, LACRT, ALDH3A1, LILRB2, RTN4IP1, TGFBR3, KLK14, GP2, LIFR, NID2, HS1BP3, ANGPTL7, MSMP, TRIM25, CST5, SIRT3, IGFBP5, RAB21, MERTK, C4BPA, CASP3, CTF1, GLUL, OGN, MASP1, LCN15, FGF9, PDGFRA, ESAM, CEACAM8, PTPN9, SOD2, DCTD, VPS26A, APOA1, SUSD1, CD58, RABEPK, BPIFA2, CACYBP, ASL, GUK1, AGRP, LZIC, DNAJB4, PRXL2A, ADAM12, DTYMK, CPXM1, SAT2, NFKB1, BPIFB2, WFDC1, FLII, TAFA5, ACBD7, PSAP, ESD, TNFRSF10B, ASPH, PSG9, EPHX2, NUDT2, TYRP1, CALCOCO2, ROBO2, CCL13, PYGL, NRTN, GGPS1, BTC, SRP14, IL7R, ERBB3, HGFAC, GIMAP8, ENPP5, IL17B, ACYP2, ISOC1, SIRPA, NCF2, GPC6, ACAP2, TJAP1, ACADSB, YWHAB, LY6D, BOC, DKK1, PAM, SCARF2, PPIA, ABO, PSG7, ECM1, VASN, NELL1, MANSC4, C1QTNF9, ACHE, KRT1, ALCAM, SSC5D, RSPO3, NMT1, IL12B, CYTL1, HMOX2, CBLN4, SPARCL1, IL1R2, TNFAIP3, TNFAIP6, KLC1, VSTM1, UBE2L6, CPNE1, HCLS1, PLG, AMY2B, EPO, ATRN, CCL3L1, VGF, HDHD3, SOD1, NEXN, FSHB, CAPS, LAG3, MATN3, NT5C2, DAPP1, LAMA4, CAB39, SEZ6, GORASP2, TRIM5, TGOLN2, ADM, MFNG, NDST1, RWDD1, NT5M, TLR3, TIMP2, GP5, NELL2, CCN4, CDH11, RBP4, RGMB, SIGLEC6, SERPINF2, LTBR, BTNL8, FLRT2, SPTLC1, MANBA, GIPC3, NMRAL1, SERPING1, LGALS3, SCARA5, SEMA4A, SLA2, APOA4, MVB12B, SPHK2, MINPP1, LTBP4, PKLR, CRAT, DNER, IL6ST, KIR2DL4, VAMP8, ULK3, EFEMP1, RAD51D, CCT5, PFKM, CDC27, THBS4, STARD5, SOD3, SELE, CCL18, NOG, B3GAT3, CASP10, CSF1, ANXA1, SERPINA5, CRLF1, SNCA, LCT, NECTIN2, ELANE, LHB, NIT1, LGALS3BP, CRACR2A, CPZ, TMEFF1, MAP4K5, CRABP2, NEGR1, BLVRB, KRT5, OMD, ANXA4, SPRR3, DKKL1, LRRTM2, GALNT3, GDNF, CD28, GALNT16, ADAMTS16, APRT, UNC5C, PALM, SERPINC1, CEACAM1, SPINK4, LGALS9, HK3, CXCL12, VAT1, ADGRE2, SNAP25, CCL3L3, TLR1, FXN, ERP29, TFRC, OSCAR, CXCL6, CD5L, NCAM1, FCRL4, NSF, HP, POSTN, FCER1A, AKR1D1, ENAH, NOTCH2, SLC39A14, ADAMTSL2, MMP16, PARVA, MESD, CIAPIN1, CHAC2, VAMP5, GFAP, SIGLEC1, PPT1, ANXA2, MFAP2, SELENOW, ENPEP, DRC8, ARG1, SNAP29, PDGFA, IGLON5, PRSS2, ADM2, G3BP1, CLIC5, PROCR, AARSD1, C1S, GIPC2, CAMP, KPNA2, APOC3, CRELD1, STX1A, PXN, NTM, SH3BP2, FASLG, AGRN, CCL25, XPNPEP1, CRISP3, SHARPIN, MFAP4, FGFR4, PPA1, ERAP2, SMPD1, TMEM132A, VNN1, MVK, RBP1, HADH, IPCEF1, CXADR, ASPN, VWA2, IL18BP, INHBA, TAGLN, TEC, CD209, GHR, PROC, PDIA5, RETN, EXTL1, CCL24, GSTM4, NCAM2, UBE2F, MTHFS, SNX11, FCN1, AKR7A2, ANTXR1, DTD1, FJX1, HSPB6, ISG15, GRAP, RNASE4, IGDCC4, MCFD2, CCDC126, IDO1, ISLR2, SELENOM, B4GALT1, F11R, NMI, CRH, C1orf198, CNN1, CCL3, NCAN, PCBD1, LILRB5, PXYLP1, PRCP, CSRP1, ETFA, CD38, YWHAE, HAGH, PF4V1, PXDNL, CYB5A, DLL1, KLK3, SHMT2, GNPNAT1, ARFIP1, GPC5, CD68, ST6GALNAC6, PELO, RHOC, FRZB, CLEC4M, PDXK, MSLN, MMP12, CPM, ITIH1, S100A11, IL9, CD101, SKAP1, PGP, AAMDC, PDE5A, HBEGF, CADM3, SELENOF, ACP5, CSTB, ARL4D, NRXN3, SST, CSK, CNPY4, FBLN1, PLEKHO2, SCP2, PMVK, IFIT3, DLD, MSR1, PCDH7, CSGALNACT2, EIF4G3, CLSTN3, AMY2A, KREMEN1, VSIR, SERPINF1, GNAS, STK4, FCRL3, TNFRSF10A, APOH, VTI1A, ADGRE1, ASRGL1, NHERF2, CALCB, GDI2, EPHA1, TNFRSF9, PGA4, GFRA1, STARD10, MAPK3, LAMC2, ACADVL, SULT1A1, CES3, EFS, TREM2, NIT2, HEXIM1, TTL, ATOX1, IL17F, GRHPR, SCARB2, LYZ, INSR, COL6A3, SULT2A1, LPO, ACAN, POGLUT3, CLEC3B, SIL1, IL12RB1, HS6ST3, PROS1, SHH, IL1RN, WARS1, RPIA, UGDH, MCL1, ORM1, APOBEC3G, OSMR, PLTP, CELSR2, PACSIN3, LRRC25, PCOLCE2, SHBG, PDLIM7, IGFALS, CAT, CD72, VTN, BET1L, DEF6, CHI3L2, LXN, ADH7, CEMIP2, PRKD2, PDGFD, HINT1, SHANK3, LRP10, B4GALT6, FN1, GAS1, CD300LF, TPST1, GLRX3, LDLR, CXCL17, VSNL1, MDGA2, PNP, PATE4, CST6, CFD, EGFR, FAS, SDF2, NEO1, SIRT2, B4GALT2, PARK7, SMOC2, PDHX, GPRC5C
Column: 41392_2025_2547_MOESM3_ESM.xlsx-Supplemental_Data_10-Unnamed_2

Genes (525): CD22, CD160, ZYX, ING1, CLSTN2, NOTCH2, NMRAL1, VWA2, JUND, ALCAM, IL12RB1, FABP2, CNN1, CBR3, CD79B, SWAP70, VWC2, CTSB, SVEP1, DKKL1, NEO1, SELENOF, DPEP2, NAP1L4, TNFAIP6, PELO, CTF1, NMT1, GHR, POGLUT3, LY6D, SELENOP, FGL1, MFNG, NMB, YWHAE, CCL13, UMOD, SEZ6, ESAM, PON1, CSGALNACT2, PILRB, UPP1, LAG3, ALDH3A1, BST1, TLR1, PCSK7, CCL17, CAMP, FN1, NEXN, FOLH1, PTPA, SHH, ADAM8, MATN3, IGLON5, FXN, GSTO1, TNN, POR, C8G, ACYP2, XPNPEP1, EIF4G3, STAB2, VTN, VAT1, FLT3, ETFA, NOG, CAB39, IL12RB2, CLSTN3, EPHB1, LTBR, WWOX, ADH7, DNAJC30, QSOX1, ASPH, RTBDN, NFU1, SNAP29, UBE2F, ENPP7, POSTN, YEATS4, TEC, SUGT1, B4GALT2, FJX1, TPST1, TARBP2, DNAJB4, BDH2, LRP12, SDCCAG8, CTSV, PXDNL, CCDC126, GFRA1, SFRP1, SERPINF2, SIRPA, PMM1, LDLR, RBP1, PREP, BOC, GSTM3, CRAT, CD300LF, CASP10, ROR2, NHERF2, VTI1A, PLAT, MAP4K5, PDGFRB, DLD, SDK2, CLEC7A, LGR5, PARK7, CCL25, FGFR4, SCGB3A2, SIRPB1, B4GALT1, AMIGO1, A1BG, GIPC2, SELENOM, CLIP2, TNFRSF10A, NRXN3, CD68, ENGASE, ANXA2, WFIKKN2, GUK1, GC, FKBP4, COL28A1, STARD5, LILRB2, SFTPA1, CALCA, MMP16, NT5M, TMEM190, EPPK1, RGMB, DUT, TARS1, CRP, NECTIN2, POGLUT1, TYRO3, F11R, CD6, SMAD1, IDO1, CDH11, APOH, SPINK4, MUC16, PXYLP1, HADH, COL10A1, LRRTM2, PSG7, MEGF10, ITIH3, AZGP1, KRT5, PGP, HAVCR2, GRAP, SHMT2, STX1A, CPZ, CCS, HLA-DQA2, GRHPR, RTN4IP1, CYTL1, MAP3K3, CX3CL1, F5, SDF2, CD200, CPA4, MST1, PRDX1, LRRC37A2, SCARB2, IRF2, CCL27, CSTB, IDUA, TIMP2, PSAP, LRPAP1, LY75, TTL, LGALS4, GPC5, PROCR, ESD, SERPINA5, ENAH, EIF4B, LEAP2, PILRA, CES3, B3GAT3, SFRP5, PHLDB1, MMP9, SDCBP2, PON2, ITGB5, CEP170, NECTIN4, SMOC2, TNFRSF10B, GASK1A, NUDT2, MPHOSPH8, MINPP1, PATE4, MFGE8, FCRL3, IFI16, ANGPT2, CFD, PLXNB2, IGFBP5, ADM, SESTD1, DTYMK, CPLX1, THSD1, VPS26A, MRC2, CRELD1, ENTPD2, DCXR, FOXO3, LRP11, ALPG, BTC, SEMA4D, AGRP, GAA, BPIFB1, PDHX, FLRT2, CXCL12, PPT1, ACHE, RPS6KA1, CRLF1, LANCL2, PENK, SPINK9, CLPS, ASL, BTNL8, AARSD1, GP5, RALY, LZIC, IGF2R, ISOC1, RSPO4, HS6ST3, HDGF, BET1L, SDHB, GDNF, SIRT2, HTATIP2, TNFSF14, PLPBP, IL11RA, ROBO1, EGFR, NMI, RBP7, PRKD2, PRRT3, IL17F, G3BP1, TNFRSF11A, TWF2, CD38, KLB, PTHLH, MCL1, GGH, TFPI, HGFAC, GDF10, CNP, SIGLEC9, PDE5A, ITIH1, PDLIM7, GNPNAT1, NTRK2, ADAM12, IL9, ABHD14B, HNRNPAB, LGALS3, GDF15, LRRC25, MESD, TAB2, AKT3, HSPB6, MTHFS, SHARPIN, ASPN, HGF, ADGRE2, PDCD6IP, IL7R, CXCL6, UBE2C, YES1, ABO, HPSE, VSNL1, RWDD1, PLXDC2, CCL28, PIBF1, GIPC3, CA13, LYZ, GNAS, PKM, DTD1, DCTD, ROBO2, VGF, HAGH, TLR3, VNN1, CD164, NCR1, VSIR, KLRD1, PLTP, LILRA5, SPARCL1, IL18BP, OGN, ENO3, CD28, SULT1A1, GPX1, PLG, TACSTD2, SNTB1, PRKG1, UNC5C, IL10, TK2, ERAP2, PTPRK, GGPS1, ARFIP1, GALNT10, GPNMB, C11orf68, GMDS, THBS4, KLK14, KREMEN1, NFE2, PLEKHO2, CAPG, UBE2L6, VAMP8, SEL1L, IL1RN, MMP12, PRXL2A, CD274, CYB5A, LGALS8, LTF, SERPING1, ERAP1, CLEC4G, DKK1, LTBP3, CTSZ, KIRREL2, ENDOU, FKBP2, TMEFF1, FCN3, DCN, CAPS, ISG15, RSPO3, PROC, SELP, LYAR, LTBP2, FN3K, AKAP12, SERPINC1, IL1R2, PRCP, ATRN, RNASE6, CDH1, HS1BP3, GSTM4, COMT, CES1, KYNU, GORASP2, LTBP4, ITIH4, SPINT3, MANF, SEMA3E, SKAP1, CHMP3, SEMA5B, EPHB4, RHOC, NEGR1, ESM1, RAB21, SELE, MAPK3, COL6A3, PDIA3, KAZALD1, ACAN, CEMIP2, OVCA2, PDGFA, ADAMTSL2, LMNB1, GHRL, LAMP1, NMRK1, FRZB, SAT2, DRC8, ERO1B, NCAM1, COCH, GIMAP8, GDI2, ACADVL, EPB41, NFKB1, NPL, WFDC1, TMEM106A, RAB2B, ADAMTS16, FLII, TREML2, CACYBP, SSC5D, NRTN, IPCEF1, CCN4, PDCD1, FYN, KCNAB2, SERPINE2, SOD2, MATN2, LHB, ERP29, FGFR3, CALCOCO2, LILRB5, APRT, CPXM1, SOSTDC1, QPCT, TGFBR1, RET, MMP1, HEXIM1, GSTM1, TNFRSF9, COLEC12, RSPO2, ICAM3, GALNT16, INHBA, CCNH, SIRT3, ENTPD6, PIP4K2A, CELSR2, PDCD6, SCARF2, FAS, NPY, NME2, MFAP2, STARD10, BTN3A2, WWP2, NID2, ANGPT1, TJAP1
Column: 41392_2025_2547_MOESM3_ESM.xlsx-Supplemental_Data_10-Unnamed_12

Paper: PMC12819415 (part 5 of 7)
